Gene lists read by software from the paper's tables and supplementary files (Rummagene). Names were converted to human gene symbols, whatever the organism studied; row order is not kept.

Genes (46): PHPT1, PRPF40A, HNRNPU, SF3B2, RPL5, PTPRC, CRELD2, EIF4B, TSPYL2, WDR1, PDLIM5, DDX21, DDB2, ATP6V1C1, RPS9, ANXA7, GIMAP1, PRKACA, RPS14, HBB, ANXA6, HK1, ACTN1, PIP4K2A, HNRNPAB, CD5, BCLAF1, HMGN4, BAX, FDXR, RNASET2, TLN1, ZNF207, RBMX, ADD1, SF3A3, CSRP1, ANXA1, CTSG, SCN2A, RBM14, THRAP3, GMPR2, SEPTIN9, STX7, XPC
Column: 41598_2018_31740_MOESM2_ESM.xlsx-Sheet1-Unnamed_1
Caption: Supplementary Dataset 1

Paper: PMC6131502
